Paper: PMC3287856
Gene lists read by software from the paper's tables and supplementary files (Rummagene). Names were converted to human gene symbols, whatever the organism studied; row order is not kept.

Column: 1753-6561-5-S9-S21.nxml--Pedigree_1
Caption: gene-based tests of all rare variants with frequencies less than 1% or less than **3**  P-values corresponding to the true causal genes using Q1 as phenotypeARNTELAVL4KDRaVEGFCaFLT4VEGFAaFLT1aHIF1AHIF3A
Genes (20): ADGRF4, BICRAL, GUCA1B, H2AC1, HFE, MEA1, NFKBIE, OARD1, PPP2R5D, PRPH2, PTK7, RGL2, RUNX2, SLC26A8, SUPT3H, TAF11, TBCC, TFEB, VEGFA, ZNF76

Column: 1753-6561-5-S9-S21.nxml--Pedigree_3
Genes (20): CHRNA9, GUF1, KDM4C, KDR, KIT, LNX1, LZTR1, NFXL1, NSUN7, PDGFRA, PPAT, PTPRD, RHOH, RIC1, SCARF2, SDF2L1, SGCB, SPATA18, SPINK2, TOP3B

Column: 1753-6561-5-S9-S21.nxml--Pedigree_4
Genes (19): ADCY5, ADGRG7, ADPRH, ATP10A, B3GLCT, BRCA2, EPHA6, FLT1, NFKBIZ, OR5K1, OR5K2, OR5K3, OR5K4, SGCG, ST3GAL6, STARD13, TNFRSF19, ZMYM2, ZMYM5

Column: 1753-6561-5-S9-S21.nxml--Pedigree_5
Genes (19): B3GLCT, BRCA2, CCNA1, CYSLTR2, DGKH, DNAJC15, ELF1, FLT1, FNDC3A, FREM2, HTR2A, LPAR6, NUFIP1, PIBF1, RB1, RCBTB2, SGCG, STARD13, TRPC4

Column: 1753-6561-5-S9-S21.nxml--Gene
Genes (5): ARNT, ELAVL4, FLT4, HIF1A, HIF3A
